Gene lists read by software from the paper's tables and supplementary files (Rummagene). Names were converted to human gene symbols, whatever the organism studied; row order is not kept.

Genes (9): BCL10 IL7 MMP9 MTOR NPC1L1 PKN2 PTGS2 STAT3 SULT2B1
Column: aging-16-205480-s002.pdf-0-GENE

Genes (163): ADGRB1 ADIPOR1 ADIPOR2 ADM AGER AHR AIM2 AKT1 ANXA2 BCL10 BCL2 BRAF CARD9 CASP1 CASP3 CASP6 CASP7 CASP8 CBL CCL2 CCL20 CCNB1 CCND1 CCND3 CD209 CD4 CDK1 CDK2 CDK6 CDKN1A CEACAM1 CEACAM5 CLEC4A CLEC4E CLEC7A CNR1 CNR2 CREBBP CTNNB1 CX3CR1 CXCL1 CXCL10 CXCL12 CXCL13 CXCL2 CXCL3 CXCL5 CXCL8 CXCL9 CXCR2 CXCR4 DCLK3 DRD2 EGFR ESR2 F2R F2RL1 FADD FCER1G FFAR2 FFAR4 FMO5 GPBAR1 GPR132 GPR55 HCAR1 HCAR2 HDAC1 HDAC2 HIF1A HLA-C HNF1A HNF4A HRH4 HTR4 ICAM2 ICAM3 IFNG IL10 IL17A IL17RA IL18 IL18R1 IL1B IL23A IL23R IL6 IL6R IL7 IRF4 ITCH ITGAM ITGB2 KDR KRAS LCN2 LEF1 MALT1 MAP3K7 MAPK1 MAPK14 MAPK3 MEFV MMP9 MSH2 MSH3 MTOR MUC2 MYD88 NAPEPLD NFKB1 NLRC4 NLRP1 NLRP3 NLRP6 NMUR1 NPC1L1 NR1H2 NR1H3 NR1H4 NR1I2 NR1I3 NR3C1 NR4A1 NR6A1 OLR1 P2RX7 PIK3CA PKN1 PKN2 PPARA PPARG PTGS2 PTPN11 PTPN6 PYCARD REG3G RHOA RIPK1 RIPK2 RIPK3 RORC RPS6KA1 RUNX1 RXRA SIRT1 SOCS3 SOD1 STAT3 SULT2B1 SYK TFF3 TGFB1 TLR2 TLR4 TLR5 TLR8 TNF TNFRSF1A TRPV1 UBE2I VDR XIAP
Column: aging-16-205480-s003.docx-0-GENE

Paper: PMC10911361
